Source: Rummagene, which extracts columns of genes from supplementary tables. Genes are given as human symbols even where the study used another organism, and not in the table's order.

Genes (6): CAT, GPX1, HMOX1, NQO1, SOD1, SOD2
Column: animals-15-02799.nxml-Table_2-Gene_Names

Paper: PMC12524072
